Paper: PMC9289207
Source: Rummagene, which extracts columns of genes from supplementary tables. Genes are given as human symbols even where the study used another organism, and not in the table's order.

Column: DataSheet_1.docx-0-Gene
Caption: manufacturer’s protocol. The details of the primers used in this test are listed in **Supplement-Table 1**  Click here for additional data file
Genes (10): AKT1, ATP5PF, CYBA, KDR, NDUFB8, NOX1, NOX4, SDHB, UQCRC2, VEGFA
